Paper: PMC3191747
Gene lists read by software from the paper's tables and supplementary files (Rummagene). Names were converted to human gene symbols, whatever the organism studied; row order is not kept.

Column: ECAM2012-209197.nxml--Unnamed_0
Caption: It would appear from this model and the correlations shown in **Table 1**  Pearson moment correlations for stress and cytokine variablesPSSK10GHQIL-1IL-6TNF
Genes (5): CDSN IL1B KRT10 IL6 TNF
